Paper: PMC12397860
Source: Rummagene, which extracts columns of genes from supplementary tables. Genes are given as human symbols even where the study used another organism, and not in the table's order.

Column: main.nxml-Table_2-Gene
Genes (5): CDX2, TJP1, KLF4, GAPDH, MUC2
